Gene lists read by software from the paper's tables and supplementary files (Rummagene). Names were converted to human gene symbols, whatever the organism studied; row order is not kept.

Genes (7): IL10, IL13, IL4, IL6, VEGFA, VEGFC, VEGFD
Column: nihms-1658374.nxml--Biomarker
Caption: & VEGFD and cytokines IL1-a, IL-4, IL-6, IL-8, IL-10, IL-13, tumor necrosis factor-alpha (TNF-α) (**Table 1**)  Selected biomarkers and functionsIL1-αIL-4IL-6IL-8IL-10IL-13VEGFVEGFCVEGFDTNF-α

Paper: PMC8315568
